Paper: PMC10057657
Gene lists read by software from the paper's tables and supplementary files (Rummagene). Names were converted to human gene symbols, whatever the organism studied; row order is not kept.

Column: life-13-00608.nxml--Unnamed_5
Caption: proteins, which could be explained by our miRNA data (Table 4, Table 5 and **Table 6**)  Priority miRNA fold changes and p-values and corresponding predicted protein target expression identified in LC-Ms/MS dataset with p-value for miRNA that were DE expressed in the same direction in both comparisonsGene SymbolCALRCAPZA1CYP20A1GNAI3HSP90B1OLA1PLD3RECKSOD2TOM1
Genes (10): CALR, CYP20A1, PLD3, TOM1, HSP90B1, RECK, CAPZA1, SOD2, GNAI3, OLA1
